Paper: PMC10259477 (part 4 of 5)
Gene lists read by software from the paper's tables and supplementary files (Rummagene). Names were converted to human gene symbols, whatever the organism studied; row order is not kept.

Column: elife-85970-supp3.xlsx-LMAN-id; elife-85970-supp4.xlsx-LMAN-id
Genes (1684): AACS, ABCC1, ABCC5, ABCF1, ABHD11, ABHD12, ABTB3, ACAA1, ACADSB, ACBD7, ACE, ACHE, ACOT12, ACOX1, ACTA2, ACVR1, ACVR2A, ACYP1, ADAM10, ADAM22, ADAM23, ADAMTSL2, ADAMTSL3, ADAP1, ADARB2, ADCY6, ADCYAP1, ADGRA3, ADGRB1, ADGRF4, ADGRV1, ADRA1B, ADRA1D, ADRA2A, ADRB2, ADSS1, AEBP2, AFAP1L2, AFF4, AFG3L2, AFTPH, AGFG1, AGPS, AHR, AIFM3, AIP, AK1, AK2, AK3, AKAIN1, AKAP10, AKAP12, ALDH16A1, ALDH1A2, ALDH2, ALDOC, AMER1, AMIGO1, AMN1, ANAPC11, ANAPC13, ANAPC2, ANKRD17, ANKRD33B, ANKS1A, ANLN, ANO4, ANO5, ANO6, ANOS1, ANXA2, ANXA4, ANXA6, AOAH, AP3M2, AP3S2, AP4E1, AP4S1, APIP, APOA1, APOC3, APOOL, AR, ARC, ARFGEF1, ARFGEF2, ARHGAP22, ARHGDIB, ARHGEF18, ARHGEF28, ARID1B, ARID2, ARID5A, ARIH2, ARL16, ARL2BP, ARL9, ARMC1, ARMH4, ARPC1A, ARPC1B, ARRDC3, ARV1, ASB7, ASH1L, ASIC1, ASPHD2, ASPNAT, ASXL3, ATF3, ATG101, ATN1, ATP1A1, ATP1B1, ATP2B2, ATP2B4, ATP5F1D, ATP5MK, ATP6V0E1, ATP8A2, ATPAF2, ATRNL1, ATXN3, ATXN7L1, AUTS2, AXIN2, B2M, B3GALT5, B3GNT2, B4GALT6, B4GALT7, BAALC, BAG5, BANP, BASP1, BATF3, BAZ1A, BCAR1, BCHE, BCKDHA, BCL11B, BCL7B, BCLAF1, BDNF, BEAN1, BHLHE40, BHLHE41, BICRAL, BLMH, BLOC1S6, BMERB1, BMP2, BOK, BOLA1, BOLA3, BRF2, BRI3BP, BRINP1, BRINP2, BRWD1, BSG, BSN, BTBD10, BTBD3, BTBD7, BTC, C1QC, C1QL1, C1QL3, C2CD4C, C2CD5, CA10, CA7, CAB39L, CABP1, CACNA1E, CACNA2D1, CACNA2D2, CACNA2D3, CACNB2, CACNG4, CAD, CALB1, CALB2, CALCB, CALD1, CAMK2A, CAMK2B, CAMK2D, CAMK2N1, CAMK2N2, CAMKMT, CAMKV, CAMLG, CANT1, CAP2, CAPN5, CAPRIN2, CAPZA1, CARHSP1, CASK, CASP2, CAVIN2, CBARP, CBFA2T3, CBLN2, CCDC127, CCDC15, CCDC181, CCDC39, CCDC50, CCDC92B, CCK, CCND2, CCNY, CD164L2, CD24, CD320, CD74, CD9, CDC26, CDC27, CDC42BPA, CDH22, CDKN1C, CDV3, CELF2, CELF4, CELF5, CELSR1, CEMIP2, CEND1, CENPU, CENPW, CEP164, CEP85, CERCAM, CFAP97, CGNL1, CGRRF1, CHAC1, CHCHD10, CHGA, CHGB, CHL1, CHMP7, CHP1, CHPT1, CHRM2, CHRNB2, CHST2, CHSY3, CIAO2B, CIPC, CIRBP, CLASP2, CLDN11, CLEC16A, CLEC3B, CLU, CMBL, CMC2, CMPK1, CNIH3, CNN3, CNOT12, CNOT4, CNP, CNPY2, CNTNAP1, CNTNAP5, COCH, COG5, COL12A1, COL13A1, COL19A1, COL4A1, COL4A2, COL5A1, COL6A3, COLEC10, COLGALT2, COMMD4, COMT, COP1, COPA, COPB1, COPE, COPS2, COPS9, COPZ1, CORO1B, CORT, CPD, CPLX1, CPLX2, CPLX3, CPNE4, CPT1A, CRABP1, CRACD, CRAT, CREBRF, CRELD1, CREM, CRHBP, CRHR2, CRIM1, CRIP1, CRK, CRMP1, CRNKL1, CRTAC1, CRYAB, CSDE1, CSRP1, CSRP2, CSTF3, CTBP1, CTC1, CTDSP1, CTDSPL, CTNNA2, CTSA, CTSB, CTTN, CTXN1, CUTC, CWC22, CXCL14, CYREN, CYTH1, DAAM1, DAB1, DACH2, DACT2, DAD1, DALRD3, DAP3, DBR1, DCAF6, DCAF7, DCAF8, DCBLD1, DCLK3, DCN, DCTN1, DCTN2, DDRGK1, DDX17, DDX24, DDX52, DDX56, DELE1, DENND2A, DENR, DES, DEXI, DFFA, DGAT2, DGKI, DHCR24, DHX38, DIP2B, DIRAS2, DIS3, DIXDC1, DLAT, DLG3, DLG5, DLGAP4, DLK1, DMTN, DNAAF11, DNAAF2, DNAJA4, DNAJB6, DNAJC1, DNAJC12, DNAJC15, DNAJC21, DNAJC5, DNMT1, DOC2B, DOCK1, DOCK4, DOCK9, DPP10, DPP4, DPP6, DRD1, DRD3, DRD5, DST, DUT, EBNA1BP2, ECE2, ECH1, EDEM3, EDRF1, EEF1AKMT2, EFCAB10, EFHD2, EFL1, EFNB2, EGFL7, EGFR, EGR1, EGR2, EGR3, EHMT1, EIF2B2, EIF3H, EIF3I, EIF3L, ELFN2, ELL, ELMOD2, ELOB, ELOVL1, ELP2, ELP6, EMC1, EMC6, EMCN, EML5, EML6, EMX2, ENDOD1, ENTPD3, ENTR1, EPB41L1, EPB41L4B, EPHA3, EPHX4, EPOR, ERGIC1, ERLIN1, ERMN, ERP29, ESF1, ETF1, ETNPPL, ETS2, ETV1, ETV4, EXOC3L1, EXOSC1, EZH1, FAABTP, FAAH2, FABP3, FABP7, FADS6, FAM131A, FAM135A, FAM151B, FAM163B, FAM174C, FAM184B, FAM20A, FAM81A, FARP1, FASTK, FASTKD1, FAT3, FAXDC2, FBXL18, FBXO2, FBXO25, FBXO30, FBXO32, FBXO38, FBXO45, FBXO8, FBXO9, FBXW4, FDFT1, FDXACB1, FEZ2, FEZF2, FGD6, FGR, FHIP2A, FHL3, FIBIN, FIGN, FILIP1L, FKBP1B, FKBP9, FLRT2, FLVCR1, FMC1, FMOD, FN3K, FOSL2, FOXD1, FOXJ2, FOXO6, FOXP1, FOXP3, FOXP4, FRG1, FRMD8, FRYL, FSBP, FSTL4, FURIN, FUT9, FXYD2, FZD7, FZD9, GABARAP, GABRB3, GABRD, GABRG1, GADD45B, GADL1, GALE, GALNT17, GALNT2, GALNT9, GAR1, GARS1, GART, GATD1, GBX2, GCC2, GCLM, GCNT2, GDA, GDPD2, GDPD5, GET1, GFAP, GGACT, GGPS1, GHDC, GID8, GIT1, GLA, GLIS3, GLRA2, GLRA3, GLRX2, GLRX3, GLRX5, GLS, GM2A, GMEB2, GNB1, GNG3, GNL3, GNMT, GOLGB1, GOLIM4, GOLM1, GORASP2, GOSR1, GPAM, GPATCH1, GPATCH2, GPC1, GPC3, GPC6, GPD1, GPM6A, GPR68, GPR78, GPS1, GPX3, GPX4, GRB14, GRHPR, GRIA1, GRIN1, GRIN2B, GRIP2, GRK5, GRM1, GRM3, GRM5, GRM8, GSG1L, GSR, GSS, GTF2F1, GTF2F2, GTF2H5, GTF3C2, GTPBP10, GTPBP2, GUCY1A1, GUCY1A2, GULP1, GXYLT2, GYPC, GZF1, HAP1, HAUS6, HBP1, HBS1L, HCN1, HCN2, HDAC11, HECTD2, HECTD4, HELZ, HEXA, HEXIM1, HEYL, HHATL, HIC2, HIGD1A, HIGD2A, HIKESHI, HINT2, HINT3, HIVEP1, HIVEP2, HLF, HMG20A, HMGA1, HMGCLL1, HMGN5, HMOX2, HOMER3, HOXC13, HPCA, HPCAL1, HPCAL4, HPS1, HROB, HS3ST1, HS3ST5, HS6ST1, HS6ST3, HSP90B1, HSPA12A, HSPA5, HTR1B, HTR2A, HTR2C, HUNK, HUS1, HVCN1, ICA1, ICE1, ID2, IDH1, IDH3B, IDNK, IDUA, IER5L, IFITM10, IFNAR1, IGF1, IGF2, IGFN1, IKZF4, IL13RA2, IL18BP, IL23A, IL34, ILRUN, ING1, ING3, INHBB, INO80D, INPP5J, INSIG1, INTS1, INTS11, INTS12, INTS13, INTU, IRAG2, IRAK2, IRF2BP2, ITFG2, ITGA1, ITGA6, ITGB1, ITGB1BP1, ITIH5, ITPKB, ITPRID2, JAGN1, JOSD1, JPT1, JTB, KANK3, KAT7, KATNBL1, KAZALD1, KCNAB2, KCNB2, KCND2, KCNE4, KCNG1, KCNH5, KCNH7, KCNJ6, KCNJ9, KCNK2, KCNN2, KCNN3, KCNS2, KCTD16, KCTD2, KDELR2, KHDC4, KIAA0513, KIAA1549L, KIF21B, KIF3A, KITLG, KLF15, KLF9, KLHL28, KLHL6, KPNA6, KRIT1, KRR1, KRTCAP3, KTN1, KYAT1, LACTB, LAMP5, LAMTOR2, LANCL2, LANCL3, LAPTM4A, LAPTM4B, LARP7, LBR, LEO1, LEPROTL1, LETM1, LGALS1, LGALS8, LGI3, LHFPL6, LIMS2, LIN52, LINGO1, LINGO3, LIPG, LMAN1, LMAN2L, LMBRD2, LMF2, LMO1, LMO2, LMO3, LMO7, LMTK2, LNPEP, LONP1, LONRF3, LRFN5, LRMDA, LRP5, LRPAP1, LRRC41, LRRC49, LRRC4B, LRRC57, LRRC75B, LRRFIP1, LRRK2, LRRN3, LRRTM4, LRTM2, LSG1, LSP1, LTK, LTN1, LYAR, LYPD1, LYPLAL1, LZTS1, MAD2L2, MAF, MAGI3, MAN1A2, MAN1B1, MANBAL, MANF, MAP1B, MAP1LC3A, MAP2K1, MAP2K5, MAP3K7, MAP4K3, MAP6, MAP7, MAP7D2, MAP7D3, MAPK11, MAPKAPK3, MARCHF4, MARCKS, MARK3, MARVELD1, MAT2A, MATK, MB21D2, MBD3, MBD4, MCFD2, MCL1, ME3, MED1, MED26, MED29, MEF2C, MEGF11, MEIS2, MEMO1, MFSD12, MGAT4C, MGLL, MGP, MGST1, MGST3, MICALL2, MICOS13, MICU3, MIEF1, MIER2, MINAR1, MIS18A, MKLN1, MKNK1, MLX, MMACHC, MMP15, MMP16, MMS22L, MN1, MOGAT1, MORN4, MOSMO, MPHOSPH6, MPP1, MPP7, MPPED1, MPPED2, MPRIP, MPV17, MRAS, MRPL17, MRPL20, MRPL27, MRPL30, MRPL38, MRPL41, MRPL44, MRPL51, MRPL52, MRPL55, MRPL58, MRPS12, MRPS15, MRPS16, MRPS21, MRPS24, MRPS34, MRPS6, MSL3, MTAP, MTCH2, MTCL2, MTERF3, MTFP1, MTHFD2, MTMR1, MTMR6, MTMR8, MTMR9, MTSS2, MYL9, MYO5B, MYOC, MYOM1, MYOM2, N4BP3, NAA20, NAA60, NADSYN1, NAV2, NAXE, NBL1, NBR1, NCAM2, NCOA1, NDE1, NDOR1, NDST1, NDUFA11, NDUFA13, NDUFA5, NDUFAF2, NDUFB10, NDUFB4, NDUFS3, NDUFS6, NDUFS7, NDUFV3, NEDD4, NEDD8, NEFH, NEFL, NEFM, NEGR1, NEO1, NEUROD1, NEUROD6, NEXMIF, NF2, NFIC, NFXL1, NHSL2, NKX6-2, NME5, NME7, NMT2, NOL12, NOM1, NOP10, NOP16, NOS1, NOTCH2, NOX4, NPM1, NPM3, NPTX1, NPTX2, NPTXR, NPY, NR2C2AP, NR2F1, NR2F2, NR4A3, NRARP, NRBP1, NRBP2, NRCAM, NRIP2, NRN1, NSDHL, NT5C1A, NT5DC1, NT5E, NT5M, NTNG1, NTS, NTSR1, NUAK1, NUAK2, NUMA1, NUP50, NUP62CL, NUTF2, NXNL2, OAZ1, OAZ2, OCIAD2, OGA, OLFML2B, OMA1, ONECUT1, OPA3, OPHN1, OPTN, ORC4, ORMDL1, OSBPL11, OSBPL5, OST4, OTUD7A, OXA1L, OXTR, P2RX5, P4HTM, PACSIN1, PAK1, PAM16, PANK2, PAPPA, PAQR8, PARS2, PATJ, PBDC1, PBLD, PBX1, PCBP2, PCDH1, PCDH11X, PCLO, PCNP, PCNX1, PCNX2, PCNX4, PCSK1, PCSK2, PDCD11, PDCD4, PDCL, PDE2A, PDE3A, PDE3B, PDE4D, PDGFB, PDLIM1, PDXDC1, PDYN, PEF1, PENK, PEX12, PEX13, PFDN2, PFKFB2, PFN1, PGAP2, PGAP3, PGAP6, PGBD5, PHEX, PHF2, PHGDH, PHTF1, PHYHIP, PHYHIPL, PI4KB, PIGA, PIGG, PIGH, PIK3C3, PIK3CG, PIK3R6, PIN1, PITHD1, PKIB, PLA2G15, PLAC8, PLAC9, PLAGL1, PLBD2, PLCH2, PLCL1, PLCXD3, PLD1, PLEC, PLEKHA6, PLK2, PLP1, PLPP3, PLPP4, PLPPR5, PLXNA2, PLXNB1, PLXND1, PMM2, PMP22, PMPCA, PMVK, PNN, PNPLA2, PNRC1, PODXL, PODXL2, POLD4, POLR2G, POLR2H, POLR3K, PPEF1, PPFIA1, PPID, PPIL1, PPL, PPM1B, PPM1F, PPM1H, PPOX, PPP1R12B, PPP2CB, PPP3CC, PPP6C, PRAM1, PRDM11, PRELP, PREX1, PRKAR2A, PRKCA, PRKCD, PRKCE, PRKCZ, PRNP, PROCA1, PROK2, PRP4K, PRR7, PRRT3, PRSS12, PRUNE1, PSD, PSMB3, PSMC4, PSME3, PSME4, PSMF1, PTAR1, PTDSS2, PTGES2, PTH, PTK2B, PTMA, PTMS, PTP4A3, PTPN5, PTPRK, PTPRS, PTPRT, PTPRU, PTPRZ1, PTRHD1, PTTG1, PUS1, PVALB, PXK, PYGB, PYGO2, QTMAN, R3HDM2, RAB13, RAB15, RAB20, RAB35, RAB37, RAB8B, RABEPK, RAD50, RALGAPA1, RALY, RAMAC, RAMP2, RANBP1, RANBP3, RAP2A, RAP2B, RAPGEF4, RAPH1, RARB, RARRES2, RASGEF1C, RASL11A, RASL11B, RASSF1, RASSF5, RASSF9, RBBP4, RBBP5, RBM38, RBM39, RBM42, RBMX, RC3H2, RCCD1, RCOR3, RDH10, RDX, REC114, REEP2, RERG, RETREG2, REX1BD, RFC1, RFC5, RFFL, RGCC, RGMA, RGS14, RGS17, RGS7, RGS7BP, RGS9, RHBDL1, RHOBTB3, RHPN1, RIMS4, RIOX2, RIPK4, RIPOR2, RNASET2, RNF11, RNF130, RNF144A, RNF144B, RNF157, RO60, RP2, RPGRIP1L, RPH3A, RPL18, RPL24, RPL28, RPL29, RPL31, RPL36A, RPL39, RPP21, RPRD2, RPRM, RPRML, RPS15A, RPS18, RPS21, RPS23, RPS26, RPS27, RPS28, RPS29, RPS3A, RPS6KA3, RPS6KC1, RPUSD1, RRAGD, RRBP1, RRP12, RS1, RSPH1, RSPO3, RSRC2, RTCA, RTCB, RTF2, RTN3, RTN4R, RTN4RL1, RUBCN, RUNDC3B, RUNX1T1, RUSC1, RXRA, RXRB, S100A10, S100B, SACM1L, SACS, SAMD8, SANBR, SAP130, SART1, SATB1, SBF2, SCAF8, SCAMP1, SCAMP3, SCAP, SCAPER, SCD5, SCG2, SCN2A, SCN3B, SCN4B, SCRN1, SCRT2, SDC1, SDE2, SDHAF2, SDK2, SEC22A, SEC23B, SEC24C, SEC31A, SEC61B, SEH1L, SELENOH, SELENON, SELENOP, SEMA3A, SEMA3E, SENP3, SEPTIN12, SEPTIN8, SERINC3, SERPINE2, SERPINI1, SESN1, SETD9, SF3B3, SFMBT1, SFXN3, SGCG, SGK1, SGSM2, SGTA, SH2D3C, SHE, SHF, SHISA8, SHISA9, SHOC2, SHPRH, SHROOM2, SHTN1, SIN3A, SIX2, SIX3, SLC12A2, SLC13A5, SLC16A3, SLC16A6, SLC20A1, SLC25A16, SLC25A22, SLC25A28, SLC25A32, SLC25A33, SLC25A36, SLC26A11, SLC29A1, SLC29A3, SLC2A13, SLC30A9, SLC31A1, SLC32A1, SLC35A1, SLC35A4, SLC35A5, SLC35B4, SLC35F1, SLC35H1, SLC36A4, SLC37A2, SLC37A3, SLC38A3, SLC39A11, SLC43A2, SLC44A5, SLC4A5, SLC6A6, SLC6A8, SLC6A9, SLC7A14, SLC8A3, SLC9A1, SLC9A5, SLCO5A1, SLF2, SLITRK1, SLITRK3, SLITRK5, SLX4, SLX9, SMAD7, SMAP2, SMC6, SMIM11, SMIM32, SMOX, SMPD4, SMS, SMU1, SMYD4, SNAPC1, SNAPC2, SNAPC5, SND1, SNRNP200, SNRPB2, SNRPE, SNRPG, SNTG1, SNX1, SNX13, SNX21, SNX24, SNX27, SNX33, SNX4, SNX9, SOD1, SORBS1, SORL1, SOWAHA, SOX11, SOX4, SOX6, SPA17, SPAG1, SPAG6, SPECC1, SPHKAP, SPINK2, SPON1, SPRED2, SPRN, SPRY1, SPRYD3, SRD5A2, SRFBP1, SRGN, SRPK1, SRRM1, SSBP2, SSBP3, SST, ST3GAL1, ST3GAL2, ST7L, ST8SIA1, ST8SIA2, ST8SIA6, STAG2, STARD3, STARD4, STAT1, STC2, STING1, STK11, STK35, STK39, STMN1, STMN3, STMN4, STRN4, STUM, STXBP1, STXBP6, SUFU, SURF2, SV2B, SV2C, SYNC, SYNE1, SYNGR3, SYNPR, SYT12, SYT13, SYT2, TAB1, TAC1, TAF4, TAFA1, TAFA2, TAGLN2, TBC1D1, TBC1D19, TBC1D22A, TBC1D32, TBC1D9, TCEA3, TCERG1L, TCN2, TDG, TDRD6, TDRD7, TENT5D, TESC, TET2, TET3, TEX55, TFAP2D, TFB2M, TFCP2, THAP11, THAP12, THOC7, THOP1, THRB, THY1, TIA1, TIAM1, TIMCC, TIMM10, TIMM44, TIMM9, TINAGL1, TIPARP, TJP1, TJP2, TLN1, TM2D1, TMBIM4, TMBIM6, TMCC2, TMCO6, TMEM11, TMEM121B, TMEM125, TMEM130, TMEM131, TMEM138, TMEM141, TMEM161B, TMEM165, TMEM167B, TMEM178B, TMEM179, TMEM196, TMEM200A, TMEM218, TMEM223, TMEM245, TMEM248, TMEM258, TMEM259, TMEM263, TMEM266, TMEM271, TMEM272, TMEM35A, TMEM35B, TMEM47, TMEM61, TMEM65, TMEM97, TMPO, TMSB15B, TMSB4X, TMT1A, TMTC1, TMX2, TNFRSF19, TOB1, TOB2, TOE1, TOMM34, TOMM6, TOMM7, TOP1, TOP2B, TOX2, TPBGL, TPH1, TPPP3, TPRG1L, TPST2, TRAPPC1, TRAPPC12, TRAPPC2L, TRHDE, TRIB1, TRIL, TRIM29, TRIM3, TRIM63, TRIM9, TRMT11, TRMT112, TRMT13, TRPC7, TRPM2, TSC22D2, TSPAN4, TTC38, TTC39B, TTI1, TTLL7, TTN, TTYH2, TUFM, TVP23A, TWNK, TXLNG, TXNDC16, TXNL4B, TYMS, UACA, UBA3, UBA52, UBALD2, UBAP1, UBE2E3, UBE2J1, UBE2K, UBE3A, UBE3C, UBFD1, UBL5, UBLCP1, UBN2, UBQLN1, UBR2, UBR7, UFC1, UHMK1, UHRF2, ULK1, ULK3, UNC13C, UNC5A, UNC5B, UNC5C, UNC5D, UNC79, UNC80, UNK, URI1, USB1, USH2A, USP12, USP40, USP5, VAMP1, VAMP4, VAMP8, VCP, VIM, VIP, VMP1, VPS16, VPS25, VPS28, VPS29, VPS36, VPS37D, VPS39, VPS50, VPS8, VSNL1, VSTM2A, VSTM2L, VSTM4, WAC, WARS1, WBP1, WDR11, WDR24, WDR4, WDR53, WDR83OS, WNK2, WNT7B, WSCD1, WWP1, XKR6, XKRX, XPC, XRCC5, XYLT1, YLPM1, ZBTB16, ZBTB18, ZBTB43, ZBTB47, ZC2HC1A, ZC3H18, ZCCHC10, ZDBF2, ZDHHC20, ZDHHC23, ZDHHC3, ZDHHC7, ZDHHC9, ZFAND2A, ZFP36L1, ZFYVE16, ZFYVE9, ZHX2, ZIC2, ZMAT4, ZMIZ1, ZMYM3, ZMYND8, ZNF281, ZNF367, ZNF385B, ZNF407, ZNF410, ZNF507, ZNF516, ZNF703, ZNF711, ZNF827, ZNF831, ZNG1A, ZNHIT2, ZNRF3, ZSWIM5, ZYG11B

Column: elife-85970-supp3.xlsx-LMAN-hub_name_s1_pvalue; elife-85970-supp4.xlsx-LMAN-hub_name_s1_pvalue
Genes (52): ANAPC11, AP3S2, ATP5F1D, BASP1, BMERB1, CAPZA1, CASK, CFAP97, CIAO2B, CTBP1, DELE1, DIXDC1, EIF2B2, EPHX4, EZH1, FOXJ2, GLRX2, GM2A, HECTD4, HIGD2A, HS3ST1, MAF, MAN1B1, MANBAL, MARCHF4, MRPL51, MRPS12, NDUFA13, NDUFB4, NOL12, NPM1, PFN1, PIGG, PLXND1, PREX1, PRP4K, RPL28, RPL36A, RPS29, SNRPG, SOD1, SPECC1, SRFBP1, TESC, TMEM245, TRAPPC2L, TRIM63, VCP, WNT7B, ZHX2, ZMYND8, ZYG11B

Column: elife-85970-supp3.xlsx-LMAN-Unnamed_91; elife-85970-supp4.xlsx-LMAN-Unnamed_91
Genes (144): ADAM22, AMER1, ANAPC11, AP3S2, ATP1A1, ATP5F1D, ATP5MK, ATRNL1, BASP1, BMERB1, BTC, C1QL1, CAMK2A, CAPZA1, CASK, CFAP97, CGNL1, CHSY3, CIAO2B, CNOT12, COG5, COL4A1, COMT, COPA, CPD, CTBP1, CTSA, CUTC, DCN, DELE1, DHX38, DIXDC1, DNAJB6, EIF2B2, EIF3I, EPHA3, EXOSC1, EZH1, FBXO45, FOXJ2, GCC2, GID8, GLRX2, GM2A, GRIP2, HCN1, HECTD4, HIGD2A, HS3ST1, IDNK, IL23A, KCNG1, KCNS2, KRR1, LAMP5, LRRN3, MAF, MAN1B1, MANBAL, MAP1B, MAP1LC3A, MARCHF4, MEF2C, MGP, MGST3, MIEF1, MMP15, MRPL38, MRPL51, MRPS12, MTHFD2, MTMR6, NBR1, NDUFA13, NDUFB10, NDUFB4, NEDD8, NOL12, NOP10, NPM1, NR2F2, NT5E, NUP50, OPTN, OSBPL5, OST4, PAQR8, PCDH11X, PFN1, PIGG, PLXNA2, PLXND1, PPIL1, PRDM11, PREX1, PRP4K, PSME4, PTDSS2, PTMA, PTPRZ1, RALY, RASL11B, RBMX, RNF157, RPL28, RPL29, RPL36A, RPS18, RPS21, RPS27, RPS29, RSRC2, S100A10, SEMA3E, SERINC3, SERPINI1, SLC6A9, SNAPC5, SNRPG, SOD1, SPECC1, SRFBP1, SSBP3, TESC, THY1, TIMM10, TMEM141, TMEM178B, TMEM245, TPBGL, TRAPPC2L, TRHDE, TRIM63, UBE3A, VCP, VSTM2L, WDR83OS, WNK2, WNT7B, ZBTB16, ZFP36L1, ZHX2, ZMYND8, ZYG11B

Column: elife-85970-supp3.xlsx-LMAN-Unnamed_92; elife-85970-supp4.xlsx-LMAN-Unnamed_92
Genes (130): ABCC5, ACTA2, ADAM22, AEBP2, AIFM3, ALDH1A2, ANAPC13, ASB7, ATP1A1, ATP1B1, AXIN2, BRINP1, CAMK2A, CAMK2N1, CCDC15, CD164L2, CHSY3, CNPY2, COG5, CSRP2, CTTN, CTXN1, CUTC, DCN, DIRAS2, DNAAF11, DNAJB6, EIF3I, ELP6, ERLIN1, ERMN, ERP29, EXOSC1, FABP3, FAM151B, FUT9, GABARAP, GET1, GID8, GPC1, GPC6, GRIP2, GUCY1A1, HCN1, HLF, HMG20A, KCNG1, KCNS2, KIF3A, KTN1, LAMTOR2, LANCL2, LARP7, LHFPL6, LMO7, LRPAP1, LRRN3, LRTM2, MAP1B, MED1, MIEF1, MPPED1, MYOC, NDUFA11, NEDD4, NEFM, NOP10, NOP16, NR2F2, NRARP, ONECUT1, PCLO, PCSK1, PDXDC1, PHYHIPL, PLAC9, PLBD2, PLCXD3, PLPP4, PLXNA2, POLR2G, PPIL1, PSMF1, PTMA, RALY, RANBP3, RASL11B, RBMX, RDH10, RFC5, RGCC, RPL39, RPRD2, RPS23, RPS27, RSPO3, RTN4RL1, SAMD8, SCG2, SDC1, SEMA3E, SERINC3, SERPINI1, SF3B3, SHISA9, SLC29A3, SLC35F1, SLC38A3, SPRY1, SRPK1, SSBP2, SSBP3, STARD4, STK11, TBC1D1, THY1, TM2D1, TMEM178B, TMEM65, TOB2, TPBGL, TPPP3, TRIB1, TRIM29, TRIM9, UBA52, VSNL1, WNK2, ZBTB16, ZFP36L1

Column: elife-85970-supp3.xlsx-LMAN-Unnamed_93; elife-85970-supp4.xlsx-LMAN-Unnamed_93
Genes (61): ADCYAP1, ALDH1A2, ARC, ASB7, AXIN2, BAG5, BRINP1, CA7, CHGB, DIRAS2, DNAJC5, EGR1, ERP29, FOSL2, FUT9, GET1, GLRX3, GPC1, GXYLT2, HLF, KTN1, LAMTOR2, LARP7, LGALS1, LMO7, LONRF3, LRPAP1, MRPL17, NDE1, NDUFA11, NEFM, OAZ1, OAZ2, OGA, ONECUT1, PEF1, PHYHIPL, PITHD1, PLK2, PTPRU, RDH10, REC114, RIPK4, RPL39, RPS23, SCG2, SCN4B, SF3B3, SLC35A4, SSBP2, ST8SIA6, STARD4, STK11, STXBP1, SYT12, SYT2, TBC1D1, TRIM29, UBA52, VPS50, WARS1

Column: elife-85970-supp3.xlsx-LMAN-Unnamed_94; elife-85970-supp4.xlsx-LMAN-Unnamed_94
Genes (29): ARC, C1QC, CALCB, EFCAB10, EIF3H, FAM20A, GLRX3, GRM8, HBS1L, HIKESHI, HMGN5, HPCAL4, HTR1B, JAGN1, LGALS1, NDUFS7, NRN1, OAZ1, PLAC8, PNN, SDHAF2, SMAD7, STMN1, STXBP1, SYT12, TENT5D, TMSB4X, TMTC1, ZNF385B

Column: elife-85970-supp3.xlsx-LMAN-Unnamed_95; elife-85970-supp4.xlsx-LMAN-Unnamed_95
Genes (22): C1QC, CALCB, ELMOD2, FAM20A, FLRT2, GOSR1, GRM8, HAUS6, HBS1L, HIVEP1, HMGN5, HTR1B, JAGN1, LINGO3, MRPL58, NRN1, RAB8B, RFC1, S100B, SDHAF2, TENT5D, ZNF385B

Column: elife-85970-supp3.xlsx-LMAN-Unnamed_96; elife-85970-supp4.xlsx-LMAN-Unnamed_96
Genes (10): ADARB2, CRHBP, FLRT2, GRIN1, HIVEP1, LINGO3, MRPL58, PAPPA, PMM2, S100B

Column: elife-85970-supp3.xlsx-LMAN-Unnamed_97; elife-85970-supp4.xlsx-LMAN-Unnamed_97
Genes (8): ADARB2, COL19A1, CRHBP, GRIN1, PAPPA, PCNP, PPID, VPS29

Column: elife-85970-supp3.xlsx-LMAN-Unnamed_98; elife-85970-supp4.xlsx-LMAN-Unnamed_98
Genes (5): ACYP1, COL19A1, PCNP, PPID, VPS29

Column: elife-85970-supp3.xlsx-Area_X-id; elife-85970-supp4.xlsx-Area_X-id
Genes (1675): AAMP, ABCA2, ABCA5, ABCF1, ABCG1, ABHD12, ABHD14B, ABHD2, ABITRAM, ABRACL, ABTB1, ACAD11, ACAD9, ACAP3, ACBD3, ACBD7, ACHE, ACOX1, ACP1, ACSF3, ACTA2, ACTR3, ACTR5, ACVR2A, ACYP1, ADAM10, ADAMTS1, ADAMTS15, ADAP1, ADARB2, ADCK2, ADCY3, ADD2, ADGRB1, ADPGK, ADRA2C, ADRB2, ADSS2, AEBP2, AFAP1L2, AFTPH, AGRN, AIFM1, AIG1, AK3, AK9, AKAP1, AKAP13, AKAP5, ALCAM, ALDH16A1, ALDH18A1, ALDOC, ALKBH5, AMN1, AMPH, ANAPC11, ANAPC13, ANK1, ANKRD13C, ANKRD17, ANKRD28, ANKRD50, ANO4, ANP32A, ANTXR2, AOAH, AP1S2, AP3B2, AP3S2, APOA1, APOC3, APOH, APOOL, APPL1, AQP1, ARAP1, ARAP3, ARC, ARF3, ARFGEF2, ARGLU1, ARHGAP12, ARHGEF10, ARHGEF28, ARHGEF7, ARID4B, ARMC1, ARPC1A, ARPC2, AS3MT, ASB3, ASCC3, ASIC4, ASTN1, ASTN2, ATAD1, ATF3, ATG2B, ATG4B, ATN1, ATOSB, ATOX1, ATP13A3, ATP2B2, ATP2B4, ATP5ME, ATP6V0D1, ATP6V0E1, ATP8A2, ATP9B, ATRN, ATRNL1, ATXN1, ATXN3, ATXN7L1, AUH, AUTS2, AXIN2, B2M, B3GALT1, B3GALT5, BACE1, BANK1, BBX, BCAN, BCAS1, BCAS3, BCL2L11, BEND6, BHLHE41, BLTP1, BLTP3B, BMERB1, BOD1, BOK, BOLA3, BRAF, BRAP, BRD8, BRD9, BRI3BP, BRK1, BRPF3, BRS3, BSDC1, BSG, BSPRY, BTBD17, BTBD2, BTBD9, BTC, BTG1, BYSL, C1GALT1C1, CAB39L, CABP1, CACFD1, CACNA2D2, CACNB3, CACNG5, CACYBP, CAD, CADPS, CADPS2, CALB1, CALCB, CAMK1D, CAMK2B, CAMK2D, CAMK2G, CAMK2N1, CAMKMT, CAMKV, CAP2, CAPZA1, CAPZB, CARHSP1, CASK, CASKIN2, CASP8, CASP8AP2, CAVIN2, CBARP, CBFA2T3, CBFB, CBX1, CBX7, CCDC127, CCDC167, CCDC181, CCDC39, CCDC59, CCDC88A, CCDC91, CCK, CCND2, CCNL2, CCNY, CCP110, CCT7, CD24, CD2AP, CD9, CDC40, CDC42SE2, CDC73, CDH13, CDH18, CDH2, CDH22, CDK6, CDKL5, CEBPZ, CELA3B, CELF5, CEND1, CENPK, CEP170B, CEP250, CEP57L1, CEP83, CERT1, CFAP300, CFAP36, CFAP97, CFTR, CHAC1, CHAT, CHD9, CHGA, CHGB, CHKA, CHMP1A, CHRNA4, CHST11, CHST2, CHSY3, CHUK, CIAO3, CIB1, CIRBP, CISH, CIT, CKMT2, CKS1B, CKS2, CLDN11, CLEC3B, CLINT1, CLN5, CLPTM1, CLSTN3, CLU, CLYBL, CMAS, CMC1, CMKLR1, CMPK1, CMPK2, CNGA3, CNKSR2, CNN3, CNOT1, CNOT4, CNOT6L, CNOT7, CNST, CNTNAP5, COBLL1, COCH, COL4A1, COL4A2, COL8A2, COMMD2, COMT, COPB2, COQ3, CORT, CPLX2, CPLX3, CPNE1, CPNE4, CRABP1, CRBN, CREBL2, CREBRF, CREG2, CRELD1, CREM, CRHR2, CRIM1, CRIP1, CRIPT, CRMP1, CRTAC1, CRTC1, CRYZ, CSDC2, CSDE1, CSK, CSNK1E, CSNK1G3, CSPG5, CSRP2, CTBP1, CTBP2, CTTN, CTXN1, CUEDC1, CUL4B, CUX2, CXCL14, CYRIA, CYTH3, DAB2, DACH1, DACT2, DAD1, DAGLB, DAZAP1, DBR1, DCAF8, DCBLD2, DCP2, DCTN1, DCTN2, DDRGK1, DDX23, DDX24, DDX42, DDX49, DEAF1, DELE1, DEPTOR, DES, DGKH, DGKI, DGKK, DHCR7, DHX40, DIO2, DIP2B, DKC1, DLAT, DLGAP2, DMXL1, DNAH3, DNAJB5, DNAJC10, DNAJC2, DNAJC21, DNALI1, DNM1, DNMT1, DNTTIP1, DOCK4, DOCK7, DOCK9, DOK5, DOK6, DOP1A, DPF3, DPP10, DPP6, DPP7, DPY30, DR1, DST, DYNC1H1, DYNC1LI1, DYNLRB1, DYNLT1, DYRK4, EBAG9, ECE2, ECHS1, EDEM1, EDEM3, EEF1AKMT4, EFNB2, EGF, EGR1, EGR2, EGR3, EHD4, EHMT1, EIF1AD, EIF2AK1, EIF2B5, EIF4G1, EIF4G3, ELAPOR1, ELF2, ELK4, ELMOD2, ELOB, ELP1, EMC2, EMC4, EMCN, EML6, ENPP2, ENPP5, ENPP6, ENTPD2, EPB41, EPB41L1, EPB41L2, EPB41L5, EPHA6, EPN3, ERBB4, ERMN, ESRRB, ETV4, ETV5, EXOC3L1, EXOC6, EXOSC5, FADS1, FAM107A, FAM117B, FAM131A, FAM163B, FAM171A1, FAM171B, FAM174A, FAM20A, FAM20B, FAM217B, FAM219B, FAM43A, FARS2, FAT1, FAT3, FAXDC2, FBLN7, FBXO16, FBXO2, FBXO22, FBXO34, FBXO42, FBXW4, FCHO1, FCHSD2, FDXACB1, FEM1B, FER, FGF1, FGF10, FGF12, FGF14, FGFR2, FHIP2A, FHOD3, FIBIN, FKBP11, FKBP6, FKBP8, FLI1, FLRT2, FLVCR1, FMC1, FN3K, FNBP1L, FNDC9, FOSL2, FOXG1, FOXN3, FRMD1, FRMD4B, FRMD5, FRMPD4, FRY, FSD1L, FUCA2, FUT8, FXR1, FXYD2, FYCO1, FYTTD1, GAB2, GAB3, GABARAP, GABRA1, GABRA4, GABRB1, GABRB3, GADD45B, GALNT13, GALNT14, GAP43, GAS2L1, GCC2, GCLM, GDPD5, GEMIN6, GFAP, GFRA1, GGA3, GGNBP2, GID8, GINS1, GIT1, GLA, GLIPR2, GLS, GM2A, GMNN, GNAL, GNB1, GNG3, GNL3, GOLGB1, GOLIM4, GOLT1B, GOSR1, GPATCH1, GPATCH8, GPC3, GPC6, GPHN, GPM6A, GPR12, GPR137C, GPR179, GPR22, GPRIN1, GPT2, GREM1, GRIK1, GRIN1, GRIP2, GRK7, GRM2, GRM5, GSTK1, GTF2F1, GTF2F2, GTF2H5, GTPBP4, GUCY1A2, HACL2, HAP1, HCN1, HDAC1, HDDC3, HECTD1, HECTD2, HECTD4, HELZ, HERC2, HEXIM1, HEY1, HGS, HIGD1A, HIGD2A, HINT2, HIVEP1, HIVEP3, HMG20A, HMGB1, HMGN5, HMGXB3, HNRNPA2B1, HNRNPUL2, HROB, HS3ST4, HS6ST2, HS6ST3, HSD3B7, HSP90B1, HTR1B, HTR1F, HTR2A, HTR4, HTR6, HTR7, HYAL3, HYCC2, HYPK, IAPP, ICE1, ID2, IDH3B, IDNK, IDS, IFT140, IFT80, IGBP1, IGF1R, IGFN1, IGHMBP2, IKZF4, IL13RA2, IL16, IL17D, IL23A, IL34, IMPA1, IMPA2, ING1, ING5, INO80C, INO80D, INPP4B, INPP5D, INSIG2, INTS11, INTS12, IPO13, IPO7, IPO9, IRAG2, IRAK2, IRF2BP2, ISCA2, ISL1, ITGAV, ITGB1, ITIH5, ITPKA, ITPR1, IVD, JARID2, JAZF1, JCAD, JTB, KAT7, KATNB1, KATNIP, KAZALD1, KBTBD8, KCNA5, KCNG1, KCNH5, KCNK12, KCNK2, KCNQ3, KCTD2, KCTD8, KDM1B, KDM2A, KDM8, KGD4, KIAA0319L, KIAA1143, KIF3B, KIF5A, KITLG, KLC1, KLF3, KLHDC10, KLHL18, KLHL6, KPNB1, KRTCAP3, KTN1, KYAT1, LAMTOR2, LAMTOR5, LAPTM4A, LARGE1, LCAT, LCOR, LCP1, LDB1, LDLRAD3, LDLRAD4, LEPROT, LEPROTL1, LGALS1, LGI2, LGI3, LHFPL6, LHX6, LIAS, LINGO3, LIPA, LMF1, LMOD1, LMTK2, LNPK, LNX2, LPGAT1, LPIN2, LRFN5, LRGUK, LRP1, LRR1, LRRC45, LRRC4B, LRRC4C, LRRC57, LRRN3, LRRTM2, LRSAM1, LSG1, LSM8, LTBP2, LUC7L, LXN, LYSMD2, LZTS1, MACO1, MAFK, MAGI1, MAL2, MAML1, MAMLD1, MAN1A2, MAN1C1, MANF, MAP1S, MAP7D1, MAP7D3, MAPK11, MAPK4, MAPRE3, MARCHF2, MARCHF4, MARCKS, MARK3, MAT2A, MATCAP1, MBD3, MCTP2, MCUB, MDC1, MDN1, MED13L, MED14, MED18, MED29, MED6, MED8, MEF2D, MEGF11, MEIS2, MEMO1, MESD, METTL13, METTL3, METTL4, MFAP1, MFAP4, MFGE8, MGAT3, MGAT4A, MGLL, MGP, MGST3, MIA2, MIB1, MICALL2, MICOS13, MICU1, MICU3, MID1IP1, MIDEAS, MIER2, MIMS2, MKNK1, MKRN2, MLLT11, MMAB, MMP15, MMP16, MN1, MPC2, MPHOSPH6, MPPED2, MPRIP, MRM2, MRPL1, MRPL17, MRPL21, MRPL32, MRPL4, MRPL40, MRPL49, MRPL52, MRPL54, MRPL55, MRPS12, MRPS16, MRPS21, MRPS24, MRPS33, MRPS6, MRTFA, MSANTD4, MSI2, MSL1, MSRB1, MTA3, MTCL1, MTERF2, MTERF4, MTFP1, MTM1, MTMR9, MTNR1B, MTOR, MTPN, MTRES1, MTSS1, MTUS2, MUL1, MXI1, MYH11, MYL12B, MYL9, MYO16, MYO18A, MYO5A, MYOC, MYT1L, MYZAP, N4BP2L2, NAA10, NAA30, NAGPA, NALCN, NANS, NAPRT, NARF, NARS2, NAXE, NBEA, NBR1, NCBP3, NCDN, NCF1, NCK2, NCKAP1, NCKIPSD, NCOA1, NCOA7, NCOR2, NDFIP1, NDNF, NDUFA11, NDUFA13, NDUFA5, NDUFAF2, NDUFV3, NECAP2, NECTIN3, NEDD4L, NEDD8, NEGR1, NEK11, NEK3, NELL2, NEMF, NEO1, NET1, NFASC, NFE2L1, NFKBIB, NFKBIZ, NFX1, NFYA, NIBAN1, NICN1, NIPA1, NIPSNAP1, NKX2-1, NLE1, NLK, NMNAT1, NMT1, NOL8, NOP10, NOP14, NOS1, NOTCH2, NOX4, NPAS3, NPEPPS, NPLOC4, NPM1, NPTN, NPTX1, NPW, NPY, NR1H3, NR2F1, NR4A2, NRBP1, NRBP2, NRCAM, NRDE2, NRGN, NRIP1, NRIP3, NRN1L, NRP1, NRP2, NRXN1, NSD1, NT5DC2, NTAQ1, NTNG2, NTS, NUB1, NUDT13, NUDT4, NUP88, NUTF2, NVL, NXNL2, NXT2, NYX, OCIAD1, ODR4, OGA, OGG1, OGT, OLA1, ONECUT1, OPRL1, OPTN, OSBPL11, OSBPL2, OSBPL5, OSGEP, OST4, OTUD7B, P2RY12, P4HTM, PABPC1, PAK1, PAK6, PALM, PAM16, PANK1, PAOX, PAPLN, PAPPA, PATJ, PBRM1, PBX1, PCBP2, PCDH10, PCDH11X, PCDH15, PCDH19, PCGF1, PCMTD1, PCNT, PCSK2, PCYT1A, PDCD11, PDCD2L, PDCD6, PDCL, PDE7A, PDGFRB, PDK2, PDYN, PEAK1, PENK, PER2, PEX13, PEX19, PFDN2, PFDN5, PFKFB3, PFN1, PGAP2, PGAP3, PGBD5, PHF13, PHF21A, PHF23, PHF24, PHF6, PHKA2, PHLDB2, PHYHIP, PHYHIPL, PI4K2A, PIGZ, PIK3C3, PIK3CD, PIK3CG, PIM3, PIN1, PIP4K2B, PITPNA, PITPNM1, PITPNM3, PKNOX2, PLA2G15, PLA2R1, PLAC8, PLAC9, PLAG1, PLBD2, PLCG1, PLCXD2, PLCXD3, PLEC, PLEKHA6, PLEKHA7, PLEKHO2, PLK2, PLP1, PLPP4, PLPPR4, PLRG1, PLXNA1, PLXNA4, PLXNB1, PLXNB2, PLXND1, PMEPA1, PNMT, PNPO, PNRC1, PODXL, POGZ, POLD2, POLD3, POLD4, POLK, POLR1C, POLR1F, POLR2G, POLR2H, POLR3K, POLRMT, POMK, POP5, PPEF1, PPFIA2, PPIL1, PPIP5K2, PPM1H, PPP1R10, PPP1R15B, PPP1R16B, PPP1R1B, PPP1R2, PPP1R9A, PPP2R2D, PPP3CC, PPP4R2, PPP4R3B, PPWD1, PRAG1, PRC1, PRDM2, PRELP, PREP, PREX2, PRKCB, PRKCE, PRKCZ, PRKDC, PRKG1, PRLR, PRNP, PROCA1, PROK2, PRPF38B, PRPS1, PRR7, PRRC2B, PRUNE1, PRUNE2, PRXL2A, PSMB3, PSMD1, PSMG3, PTBP1, PTCD3, PTCHD1, PTGFR, PTGR2, PTMA, PTMS, PTP4A3, PTPDC1, PTPN9, PTPRN2, PTPRS, PTPRT, PTPRU, PTPRZ1, PTRH2, PTTG1, PXK, QDPR, QRFPR, QSOX1, QSOX2, QTMAN, R3HDM1, R3HDM2, R3HDM4, RAB21, RAB36, RABGGTB, RAC3, RAD54L2, RALGAPA1, RALGDS, RANBP1, RANBP10, RAP2A, RAPGEF6, RASD1, RASGEF1C, RASL11A, RBBP4, RBBP5, RBBP6, RBM17, RBM18, RBM22, RBM25, RBM38, RBM41, RBMS3, RBP5, RBX1, RC3H1, RCC2, REC114, REEP3, RELN, REPS1, RERE, RFLNA, RFX2, RFX4, RGS10, RGS7, RGS9, RHBDD2, RHBDL3, RHEB, RHPN1, RIMS4, RIOK3, RIOX2, RND2, RNF208, RNF25, RNF8, RNLS, ROBO1, ROPN1L, RP2, RPAP3, RPGRIP1L, RPH3A, RPL18, RPL28, RPL29, RPL30, RPL36, RPL36A, RPL38, RPL39, RPLP1, RPP21, RPP38, RPRD2, RPRM, RPS10, RPS11, RPS12, RPS13, RPS15, RPS15A, RPS17, RPS18, RPS19BP1, RPS20, RPS21, RPS23, RPS24, RPS26, RPS27, RPS28, RPS29, RPS3A, RPS6KA2, RPS9, RPTOR, RPUSD1, RRAGD, RSKR, RSL1D1, RSRC2, RTN3, RTN4, RUNDC1, RUNDC3A, RUNX1T1, RUSC1, RWDD3, RXRB, RYR2, S100A10, S100B, S1PR3, SAMD11, SAMD8, SAMTOR, SAPCD2, SARS1, SAYSD1, SBSPON, SCAP, SCD5, SCG2, SCN2B, SCN3B, SCN8A, SCNM1, SEC16A, SEC22A, SEC23A, SEC24C, SEC61G, SELENOF, SELENOP, SEMA3E, SEMA4B, SEMA4D, SENP6, SEPTIN4, SEPTIN8, SERINC2, SERINC5, SERPINE2, SERTAD2, SETD2, SETD6, SETX, SEZ6, SF3B5, SFXN3, SGIP1, SGK1, SGMS1, SGMS2, SGTA, SH3BP2, SH3BP4, SH3GL2, SH3GL3, SH3PXD2A, SH3RF1, SHANK2, SHC3, SHISA6, SHISA8, SHMT2, SHPRH, SHROOM2, SHROOM4, SIAH3, SIK1, SIN3A, SIRT5, SIX3, SKAP2, SLC10A4, SLC11A1, SLC16A6, SLC18A3, SLC20A1, SLC20A2, SLC24A4, SLC25A11, SLC25A19, SLC25A22, SLC25A24, SLC25A25, SLC25A32, SLC25A36, SLC25A44, SLC29A1, SLC2A13, SLC30A10, SLC30A3, SLC30A9, SLC32A1, SLC35A1, SLC35B4, SLC35D1, SLC35F1, SLC35F5, SLC35H1, SLC38A8, SLC39A13, SLC39A3, SLC40A1, SLC41A1, SLC43A2, SLC43A3, SLC45A1, SLC49A4, SLC4A11, SLC4A4, SLC5A6, SLC5A7, SLC6A2, SLC6A6, SLC6A8, SLC6A9, SLC7A14, SLC7A4, SLC8A2, SLC8A3, SLC9A1, SLC9A8, SLCO2A1, SMAD1, SMAD7, SMAP1, SMAP2, SMC3, SMIM11, SMIM20, SMIM32, SMIM8, SMS, SMU1, SMYD5, SNAPC1, SNAPC5, SNRNP200, SNRNP27, SNRPB2, SNRPE, SNRPF, SNRPG, SNTG1, SNX1, SNX10, SNX13, SNX17, SNX21, SNX27, SNX29, SNX9, SOAT1, SOBP, SOCS6, SORBS1, SORL1, SOS1, SOS2, SOX21, SOX4, SOX8, SOX9, SP4, SPA17, SPAG9, SPECC1L, SPEG, SPG7, SPHKAP, SPINK2, SPIRE2, SPOCK1, SPOCK2, SPON1, SPPL3, SPRED1, SPRY1, SPTBN1, SPTSSA, SRD5A2, SREK1, SRFBP1, SRGAP2, SRGN, SRI, SRRM3, SRSF4, SRSF5, SRSF6, SS18L2, SSBP3, SSBP4, SSTR1, ST18, ST3GAL2, STAG1, STAG2, STARD7, STARD9, STAT1, STAT3, STC1, STC2, STING1, STK24, STMN1, STON2, STRBP, STT3A, STUB1, STUM, STX16, STX18, STX19, STX2, STXBP1, SUCLA2, SUCLG1, SV2A, SV2B, SV2C, SVBP, SYNE1, SYNE3, SYNGR3, SYT9, SYTL5, TAB2, TAC1, TAF11, TAF1B, TAF3, TAF5, TAFA3, TAMM41, TANGO2, TARBP1, TAX1BP1, TBC1D12, TBC1D15, TBC1D9, TCF20, TCF7L2, TCIRG1, TCOF1, TCTN3, TDG, TECPR1, TEF, TEK, TENM2, TENT5A, TEPSIN, TEX10, TFAM, TFAP2D, TGFBR2, TGM2, TGS1, THG1L, THNSL1, THRAP3, TIMM10, TIMM13, TIMM44, TIMM9, TINAGL1, TIPE1, TJP1, TLN1, TMA16, TMBIM4, TMBIM6, TMCO6, TMED4, TMED7, TMEM100, TMEM121, TMEM127, TMEM131L, TMEM138, TMEM141, TMEM14A, TMEM178B, TMEM179, TMEM184C, TMEM201, TMEM208, TMEM218, TMEM248, TMEM258, TMEM269, TMEM35A, TMSB15B, TMSB4X, TMTC4, TMUB1, TMX2, TNFAIP8, TNFRSF21, TNR, TOB2, TOM1, TOMM34, TOMM7, TOP1, TOP3A, TP53INP2, TPBGL, TPCN2, TPD52L1, TPM1, TPM2, TPM4, TPR, TRA2A, TRAF4, TRAK2, TRAPPC1, TRAPPC13, TRAPPC5, TRARG1, TRIB1, TRIL, TRIM9, TRIP12, TRMT11, TRMT112, TRMT6, TRNT1, TRPC4, TRPM3, TRRAP, TSC2, TSC22D3, TSPAN12, TSPO, TSSC4, TTBK1, TTC27, TTC38, TTF1, TTL, TTLL1, TTLL7, TUBA4A, TUFM, TULP4, TUT4, TUT7, TWNK, TXLNG, TXNL4B, TXNRD2, TYR, UBA2, UBA52, UBAP1, UBE2D2, UBE2H, UBE2O, UBE2QL1, UBE2T, UBE2Z, UBE3C, UBFD1, UBIAD1, UBL5, UBR3, UBR7, UBXN2B, UBXN4, UBXN7, UCHL5, UFC1, UGGT1, UIMC1, ULK1, UNC119B, UNC13A, UNC13C, UNC5B, UNC80, UPF2, UQCC5, USH1C, USP33, USP37, USP46, USP53, UTP4, UXS1, VAMP8, VASH1, VAT1L, VCL, VCP, VEGFA, VGLL3, VIM, VIP, VIPR2, VIT, VMP1, VPS13A, VPS13C, VPS26B, VPS28, VPS33B, VPS36, VPS41, VPS45, VPS4A, VPS50, VRK1, VSTM2A, VSTM2L, VSTM4, WAC, WASF3, WDR17, WDR20, WDR44, WDR5, WDR59, WDR7, WDR83OS, WFS1, WHRN, WNT10A, WWP1, XKR6, XPO1, XPOT, XRCC5, XRN1, XRN2, YARS1, YLPM1, YPEL5, ZBTB20, ZBTB38, ZBTB43, ZBTB47, ZBTB5, ZBTB8B, ZC3H12B, ZC3H12C, ZC3H6, ZCCHC17, ZDHHC14, ZDHHC23, ZDHHC7, ZEB2, ZFP36L2, ZIC2, ZMAT4, ZMIZ1, ZMIZ2, ZMYND8, ZNF106, ZNF280D, ZNF407, ZNF414, ZNF423, ZNF516, ZNF608, ZNF618, ZNF827, ZNF831, ZNRF3, ZSWIM8
